Paper: PMC12741082
Source: Rummagene, which extracts columns of genes from supplementary tables. Genes are given as human symbols even where the study used another organism, and not in the table's order.

Column: fnins-19-1695464.nxml-TABLE_1-Gene_name
Genes (10): ARX, BARHL1, BEST3, GATA3, HEY2, ISL1, NKX2-2, OLIG3, OTX1, SP9
